Gene lists read by software from the paper's tables and supplementary files (Rummagene). Names were converted to human gene symbols, whatever the organism studied; row order is not kept.

Genes (20): COL17A1, DDIT4, DUSP1, EGR1, FLNA, FOS, ITGA5, JUN, JUNB, LAMB3, LAMC2, LOXL2, NFKBIA, PLAU, PLEC, RHOB, SERPINE1, TGFBI, THBS1, TIMP3
Column: 12957_2026_4377_MOESM2_ESM.xlsx-Sheet1-Supplementary_Table_S1_Representative_differentially_expressed_genes_identified_in_RNA-seq_analysis

Paper: PMC13508293
